Paper: PMC13733180
Gene lists read by software from the paper's tables and supplementary files (Rummagene). Names were converted to human gene symbols, whatever the organism studied; row order is not kept.

Column: KOGG_A_2754587_SM7535.docx-3-Gene
Genes (21): TMT1B, CA2, AAAS, CEP192, NSUN7, RUNX1T1, KRT82, FFAR3, AMBN, KRT85, EPHA5, DTHD1, COX18, ALKAL1, CCNI2, SLC39A5, STAT2, PLEKHA7, LRP1, MTSS1, CEP76
